Paper: PMC6422496
Gene lists read by software from the paper's tables and supplementary files (Rummagene). Names were converted to human gene symbols, whatever the organism studied; row order is not kept.

Column: elife-44771-supp2.docx-0-Alternative_names
Caption: and the MAT1 subunit of the CAK subcomplex (Figure 1A–C, Figure 1—figure supplement 2B,C, **Supplementary file 2**)  Components of the TFIIH structure
Genes (9): CCNH CDK7 ERCC2 ERCC3 GTF2H1 GTF2H2 GTF2H3 GTF2H4 MNAT1
